Paper: PMC9822106 (part 97 of 178)
Source: Rummagene, which extracts columns of genes from supplementary tables. Genes are given as human symbols even where the study used another organism, and not in the table's order.

Column: pcbi.1010761.s009.xlsx-Epi_GEMs-V3084
Genes (44): CSGALNACT2, ZNF544, SOS1, SLC25A20, SOD3, GATD3, CRCP, MEF2A, RBM48, HINFP, RRAGB, GPANK1, AP1S2, SGSH, GPHRB, YTHDF3, QTGAL, ZNF200, USP6, PLXNA3, RBM34, GIMAP6, HECA, VPREB3, SWSAP1, GLE1, PHACTR4, ECD, FPR1, PLEKHN1, C2orf69, C19orf38, COG8, BLTP3A, STK39, RXRB, PLAGL1, CEP170, PRR5, ITPKB, PGF, PRSS8, PRMT9, ZSCAN5A

Column: pcbi.1010761.s009.xlsx-Epi_GEMs-V3085
Genes (48): KLK6, BTG2, SAMD8, CREB5, KLK1, ZNF518B, USP53, CNOT8, RPS6KA5, AGO2, ASGR1, NAIP, TMEM120B, ACAP3, IL3RA, C17orf67, CBL, ZDHHC7, MAP1LC3B2, CMTM4, MLLT10, SIMC1, BCAS3, FRYL, NR2C2, XKR8, PAN3, EID3, POU2F2, ACTC1, IER3, KLHL18, MCOLN1, ABCD4, FASTKD5, TDO2, PGGT1B, PROSER1, ZNF292, FGFBP3, MYL5, PAXBP1, TIGD1, ATG16L1, GPNMB, GATD3, GPATCH2L, SFR1

Column: pcbi.1010761.s009.xlsx-Epi_GEMs-V3086
Genes (45): SOX4, PERP, ANKRD36, C5AR1, AHNAK2, RELT, CSF2, FKBP11, RETREG3, PSEN1, TANGO2, STARD9, MMD, DENND1B, MSL1, SLC30A4, RIPK2, COL5A3, SLC5A3, TTC38, CRY1, EXOC2, NSF, MTERF1, CERK, ZNF484, RPTOR, SLC6A6, SCYL3, QPCT, FBXO33, CHN1, IFRD1, BDP1, TIE1, ZNF773, CEP295, MEFV, SRGAP2, PGF, PCLAF, SLC35A1, PRKAG2, PSME4, SPRR2D

Column: pcbi.1010761.s009.xlsx-Epi_GEMs-V3087
Genes (44): TBC1D9, ARSB, BCDIN3D, TRAK2, KIAA0232, DTX3L, DENND5A, GOLGA8A, SRF, GNAQ, ERO1B, TBKBP1, KLHL36, S100A14, OASL, CAV1, DENND11, SMAD4, CDS2, IP6K1, ATF7IP2, CHRNB1, ZNF550, CXCL10, TRIM23, IL24, DSP, BEST1, PREPL, MRNIP, ACTL8, HCFC2, DUSP28, MED15, NFAT5, CCDC186, SF3A2, TNFSF12, LIPT1, IRAK4, PUS7L, LTO1, IGF1, UXS1

Column: pcbi.1010761.s009.xlsx-Epi_GEMs-V3088
Genes (39): PLEKHO2, ZSCAN25, GALT, ZNF160, PER1, ETFBKMT, NUMA1, PLCG1, KDM6A, RFESD, FAM53C, MPPE1, APOM, BEX2, LGR6, PRRC2B, MT1F, FHL1, ADGRG3, MICAL2, TGM1, OGT, HOPX, BCAS3, CCP110, TUBGCP2, ZZEF1, NSMAF, PABIR2, GCLM, ASPM, C2orf68, HUS1B, C1orf162, TNPO3, GNL3L, KLRG1, DIS3L2, ARID3A

Column: pcbi.1010761.s009.xlsx-Epi_GEMs-V3089
Genes (47): SEMA6A, PPP1R35, VPS41, GTF3C1, ZBTB1, FRMD4A, LRRC75A, DSC3, TTLL3, PLXND1, ZNF384, KIAA0232, CIC, STAM, GATAD2A, ETS2, KRI1, SAMD8, PPM1F, BEND7, COL17A1, LAMA4, MTMR3, CD38, B3GNT5, GALNT7, ITPRIP, C12orf60, FOXP4, SYNGAP1, FAM43A, MASP1, JCHAIN, STXBP4, CNEP1R1, S100A4, ZNF780A, S100PBP, ADA2, MAN2B1, LY75, PRSS57, ZBTB22, KDM3B, TARBP1, DYNC1LI2, FSAF1

Column: pcbi.1010761.s009.xlsx-Epi_GEMs-V3090
Genes (46): CUL2, MPHOSPH9, CDKN1A, ICAM1, PGF, PATJ, CYP2R1, GHRL, MTMR6, CTCF, HTT, ZNF641, TRIB2, RRAGB, PCGF3, ZNF75A, RUBCN, LDLR, LRFN1, JAK2, SLC35A3, SERINC2, MTHFSD, SLC12A6, USP51, MTMR10, ECHDC2, KMT2D, THAP6, C17orf67, SPRY1, TRIM52, C12orf60, ESF1, TNNI2, ETS2, KCNMB3, SSBP2, VMAC, ASPSCR1, ARHGAP18, C2orf69, FGD3, SVIL, MMP10, GPR15LG

Column: pcbi.1010761.s009.xlsx-Epi_GEMs-V3091
Genes (39): CD27, DES, ZNF277, SCYL3, RBMXL1, ST6GALNAC6, PDE3B, ADTRP, PCYT2, RUNX3, RMND5A, CACNA2D4, BPGM, AREL1, RHOV, SCAPER, RNF220, SACM1L, KLF2, STARD4, SLC38A9, FBXO28, ZBTB7B, XPO6, NAIF1, LCE3D, PDPR, ETNK1, COX18, ZNF10, HBA1, REC8, COG8, FABP4, GTF2B, ANKHD1, AGO1, CXXC5, ANKRD52

Column: pcbi.1010761.s009.xlsx-Epi_GEMs-V3092
Genes (40): SMAD5, PASK, FURIN, SLC26A11, ZNF677, EPAS1, ZNF317, TF, ERAP1, LRRC8B, SLC14A1, POLI, TRAF3, ITGB4, C19orf38, GALNT2, TAPT1, TMLHE, SP140, MED23, GJA4, AKAP12, FANCA, HSPA1B, ZC3H12A, ZNF414, HSD17B7, PRPF39, SLC60A2, GRK3, DUSP22, GALC, TMEM176B, RAB1B, AP4S1, BACE2, DHFR2, SBF2, STX11, TMEM41B

Column: pcbi.1010761.s009.xlsx-Epi_GEMs-V3093
Genes (44): CYB5D2, PMEPA1, DCP1B, SP1, WDR37, NBEAL2, NUAK2, ACSF3, RBM48, EPCAM, SPRTN, MXD1, ZSWIM4, SENP1, ZFPM1, GOLGA7B, PAQR7, APOM, PCIF1, EME2, RAB11FIP1, SLC2A11, NVL, NBN, OSCAR, H2AX, KIAA0586, SPMIP4, WIPF2, S100A7, XIAP, GZMK, GABPB2, STMN1, FNDC3B, SMAD1, ZNF780B, GCLC, CRYAB, FKBP11, UBE2V1, SLC25A38, TF, LTO1

Column: pcbi.1010761.s009.xlsx-Epi_GEMs-V3094
Genes (44): TMTC1, HGF, GFOD1, SETD2, TOGARAM1, ANKRD27, MMS22L, B3GNT2, TMLHE, DCP2, PELI2, ZSWIM1, FHIP1B, CAMTA2, STAM2, DIDO1, STAB1, ORMDL3, PSMA6, PDPN, HERC5, CEP57, WDR7, CPA5, ERCC5, H2BC11, PDLIM1, SLC25A36, CCDC14, YBEY, TAOK2, MCM3AP, RASA3, CAPN3, LRRC8B, ATP6V0A1, DOCK5, TCF4, MBD3, PLCG1, CLDN5, USP38, KCTD13, ZNF426

Column: pcbi.1010761.s009.xlsx-Epi_GEMs-V3095
Genes (46): ETV6, CCNYL1, PLTP, TUBB2A, DDI2, HCAR2, PHKA2, ZNF77, RAD54L2, TMEM245, ZNF527, CDKN2AIP, PLIN2, DCAF16, CAPS, ZNF668, CASC3, SCYL2, DAPK1, SLC16A13, TCTN3, SEL1L, MILR1, CEBPD, FHOD1, DBF4B, AP4E1, PPIC, DDX60, SLC25A45, CD300A, RIPK2, METTL18, PAXBP1, COL5A3, DHX40, LDLRAD4, GSN, ABHD14A, PRDX1, HIVEP2, UAP1, SYK, PRKACB, C1QB, KCNG1

Column: pcbi.1010761.s009.xlsx-Epi_GEMs-V3096
Genes (44): DSC3, ZNF740, SFSWAP, PIK3R3, PLEKHA2, PTPRG, DNAJC10, TUBB2B, SNRNP48, ACTR3B, F8A1, FLOT2, PEX1, MIA3, SP4, RANBP2, USP20, MCF2L2, IQCB1, OASL, DBT, IL13RA1, NIBAN2, CXorf38, MAGIX, MFGE8, SEL1L, XAB2, CASP10, SGMS1, NOL9, H1-3, ZNF44, WDFY1, CEACAM6, LMBR1L, SPARCL1, ZDHHC6, PTCD3, HGS, ABCG1, NHSL2, NR5A2, NXPE3

Column: pcbi.1010761.s009.xlsx-Epi_GEMs-V3097
Genes (47): ZNF544, MTF1, PTPRB, ATXN7L3B, MIEF1, FABP3, AP5M1, USP36, ZNF141, SLC16A6, LINS1, RXRB, VHL, DAB2, CSF1, MMP1, SENP3, SUSD6, JADE1, EGLN3, FIG4, HSD17B7, STK39, NOTCH3, SELENOO, MPP1, TCEAL9, FBLN2, RABEP2, INSR, EDEM1, CEP192, FST, SERAC1, RBM12B, SLC37A3, VPS53, MOAP1, CAMK1, PRRX1, NDE1, DGKQ, UBE2Q1, ARMCX5, MIGA2, VPS52, SCAMP1

Column: pcbi.1010761.s009.xlsx-Epi_GEMs-V3098
Genes (45): NEXN, TCP11L2, CLASRP, ARMC8, IL11, ITCH, SMYD4, MYL5, DOP1A, ACAT1, WDR54, CAPN10, IQSEC1, NCBP3, ABTB3, SNCA, ARL14EP, NOMO3, SLC27A3, TMEM144, TPP2, GTF2IRD2, AP5M1, CCL3, MBOAT1, CHML, SLC25A26, DDX60, SELE, LPAR6, EMSY, VMAC, LTN1, EZH1, ZNF566, NADSYN1, RASSF7, SF3A2, LAMB3, LAMC1, PIK3R3, ZNF267, FAM199X, TMC5, ATM

Column: pcbi.1010761.s009.xlsx-Epi_GEMs-V3099
Genes (45): PGBD4, ADAP1, NFIL3, MLXIP, ITPRIP, JMJD6, C3, RAF1, BCL2A1, LMNB1, ZFAND4, WDR73, SLC36A4, PRDM15, EZH1, SNIP1, STRBP, PHKB, HIF1AN, CPM, SPIDR, OLFML2B, BCLAF3, WNT10A, U2AF1L4, ATP6V1B2, AMFR, ZNF568, GPBAR1, KIAA0586, CENPV, ARL4A, TGFBR3, NBPF14, RARRES2, PHF3, METTL22, KRTDAP, TLR4, HOOK3, PTPRB, RNF138, CPEB3, GDPD1, LPL

Column: pcbi.1010761.s009.xlsx-Epi_GEMs-V3100
Genes (48): FBXO9, RFFL, PPP1R9B, ETV6, RASA1, ACTA1, KBTBD3, KDM3A, XPO6, RHOQ, KLF5, LYZ, PCIF1, PTN, LTC4S, FRAT2, IRGQ, UBN2, HERC5, STXBP5, NBR1, ACSL1, KIAA0040, TMEM273, MDK, MAPRE2, FGFBP1, SERPINF1, C5orf22, ZKSCAN1, PLEKHF2, SAMD4B, LCOR, NHERF2, FBXO34, RAB3GAP2, ZNF527, STIM2, BGN, EXOSC6, KMT2D, FAM13B, ZNF879, FOXJ3, CLASP2, ZMYND11, SLC7A6OS, SMAD1

Column: pcbi.1010761.s009.xlsx-Epi_GEMs-V3101
Genes (41): ZFP90, CSF1, THAP2, PHKA2, CXorf38, XPA, TTC39B, ZNF765, SOAT1, SIK3, GOLGA8B, WWTR1, EEIG1, HACE1, FUCA1, KLF7, MADD, SNAP47, FCHSD2, TXNDC16, TLNRD1, EBLN2, VIRMA, LYPD3, TTC21B, PAQR3, ZSCAN25, S100A13, USP22, NEIL1, NKAPD1, MAML3, ZNF280B, SPG11, CXADR, C6orf47, STK24, CTCF, SLC25A30, HBEGF, EDRF1

Column: pcbi.1010761.s009.xlsx-Epi_GEMs-V3102
Genes (45): ARL17A, DNAJC10, S100A12, AXIN1, LTB4R, DLL4, DDHD2, SRGAP3, SHTN1, ERCC6L2, ZEB1, SNX14, LYPD3, OTUD1, PRR14, TRAF3, NRF1, ARHGEF9, WASHC1, GPAT4, OSGIN2, F3, NCOA4, RELT, MON2, ZNF75A, VCL, USP4, ZBTB43, CENPC, PDE4A, PI4KB, TNFRSF4, PLXNB2, MME, CNPPD1, RBM15, ZNF281, PBX3, CERT1, FABP5, STAMBPL1, ZFP30, LDLRAD4, PYROXD2

Column: pcbi.1010761.s009.xlsx-Epi_GEMs-V3103
Genes (44): KLF11, H2BC11, CAAP1, NRGN, POGK, ABL2, ATM, PITPNM1, FBLN2, SETD7, PAXIP1, ZNF117, AMN1, VIPR2, TC2N, MEFV, TRPM2, SOCS2, SENP6, ARB2A, HOXB3, ZNF597, PLOD2, ACVRL1, CIPC, ZNF414, PHF2, LYRM9, B4GALT1, TMED8, HNMT, SGSM3, EGR3, SPHK2, MAP4K2, NAMPT, ABCD1, TMED5, AP2B1, RAF1, AHCYL2, IL21R, PPM1A, EIF2AK3

Column: pcbi.1010761.s009.xlsx-Epi_GEMs-V3104
Genes (43): ZDHHC6, CDADC1, ZCWPW1, SEC16A, MDC1, ADRB2, DSC3, FUOM, LRRC37B, TRAF3, GCHFR, ZNF747, CPEB3, TLR5, PURA, CDK11B, TRIM23, SPSB2, CCAR2, MYD88, TPP2, ALDH1A1, STRN4, GPAT4, KBTBD3, TAF1C, BATF3, TMUB2, MAP4K2, DCP1A, KRT6A, APOOL, ZNF740, MRI1, MB, ANGPTL2, ZDHHC21, ZNF275, CC2D1A, CYB561D2, GALNT6, ERMAP, WASHC2C

Column: pcbi.1010761.s009.xlsx-Epi_GEMs-V3105
Genes (45): MIS18BP1, SMAD3, AMDHD2, ZNF780A, CHERP, SMCHD1, DNAAF2, PCOLCE, AMPD3, HBA1, PGBD2, TDRD9, NSUN6, ATOSA, TNRC6A, BAHD1, CTC1, IVNS1ABP, TNFRSF21, BCL2A1, ZNF549, XPO6, SMIM1, LY96, CLIP4, ITCH, CLEC11A, CCAR2, ZNF10, SORT1, CAMK1D, ABCG1, SMPD1, GRHL1, ASNS, SAA1, ZNF84, VPS8, ALG12, SLC9A9, C6orf47, PLEKHM1, ENDOV, NCALD, RPA1

Column: pcbi.1010761.s009.xlsx-Epi_GEMs-V3106
Genes (48): SBNO2, SSX2IP, RNF43, MRPL53, SLCO2A1, ITGAM, PIGN, DGKA, NUSAP1, KLRC4, GGT1, JADE1, FOLR3, GAPVD1, SAA2, ZNF611, TMF1, SUPT6H, PHF2, FGD3, SPAG9, ODAPH, CXCL11, S1PR2, RNF138, SWAP70, LMO2, SECISBP2L, CCP110, PRSS23, HLX, HSPA1L, NBPF11, SLC9A8, FAM169A, ARHGEF2, PCOLCE, SGSM2, CCDC186, TMEM106B, CSTA, NBPF10, DUOX2, PABPC1L, DOCK9, HDIP1, FAM13C, MANBA

Column: pcbi.1010761.s009.xlsx-Epi_GEMs-V3107
Genes (47): STAP1, PIGA, CYP4V2, HDAC10, CDC42EP4, PLOD2, LRRC58, VPS18, BCO2, EMILIN1, PPP1R14B, GIGYF1, TNPO3, SOS1, KMT5B, TLK1, R3HCC1L, ADCK1, CDKN2A, SHLD1, DMKN, YTHDF1, MAP3K7, MPP1, BLTP2, AXL, NXPE3, DGKE, TET3, TTF1, ZBTB11, MAST3, AP1AR, NEDD9, ZNF665, COL6A1, SMG5, SLC5A3, PRRT3, TOB2, MPRIP, ZCCHC8, PPOX, PFKFB4, MROH1, PAQR6, NUFIP2

Column: pcbi.1010761.s009.xlsx-Epi_GEMs-V3108
Genes (43): KIF20B, USP20, GGT1, NCF2, STMN3, DIP2A, RAB12, C1orf162, SCG5, KAT7, UBN2, PHKG1, GADD45A, ZNF689, EML3, ZSCAN26, ALG6, IL12RB2, EPCAM, TPM2, RADX, RESF1, ELMOD3, ZNF669, PALMD, ZNF668, TRIM46, RRAS2, SLC39A8, STAT6, CUL9, CCDC14, ZNF316, PRKX, TNRC6C, STK38L, DPP4, GPHRB, KLF2, TAF3, HECTD4, TMEM144, CREB5

Column: pcbi.1010761.s009.xlsx-Epi_GEMs-V3109
Genes (44): PARP6, SDR39U1, FMOD, MMP13, DENND4C, MAPK8IP3, TNPO3, FBXO44, SPOP, ADAM28, ZNF251, ATMIN, ZSCAN16, NMB, UBAP1L, AMY2B, FRAT2, WARS1, BMI1, BBS2, PMP22, XAB2, CSF2RA, IGFLR1, CASP2, ACTC1, EIF5AL1, RASA1, PRKRIP1, KMT5C, KRT78, CTDP1, PUS7L, ZNF267, P2RX5, SMCR8, LGALS3, AGTPBP1, MVB12B, PRKAB2, ANKRD36B, BCAS3, STRN, DYNC2I1

Column: pcbi.1010761.s009.xlsx-Epi_GEMs-V3110
Genes (45): ARRDC3, RPRD1A, DDHD2, ZNF780B, TLK1, TPCN2, PHLDB3, SERINC5, PXN, AP5B1, MATN2, LRRC14, CENPC, CEP57, RFX1, SLC39A10, NR2F1, BMP2K, KDM4B, ACADSB, APAF1, NBL1, PHF6, HEMK1, ARIH2, ADNP2, RTP4, PRKCD, MMEL1, ZC2HC1C, ARL4A, CUL4A, TCF20, AVL9, COL1A2, SECISBP2L, SLC25A40, MIDN, DDX3Y, CTC1, METTL22, SERPINH1, WDFY1, RANBP6, MT1G

Column: pcbi.1010761.s009.xlsx-Epi_GEMs-V3111
Genes (44): RNF6, C3orf38, SLC17A5, ALDH1A1, ZSCAN12, SCG5, PIK3C2A, RAB11FIP4, RAB24, XKR8, MXRA8, BACE2, NCOA6, CERT1, MARCKSL1, HMGB2, JCHAIN, DPYSL2, TAB3, TANGO2, DYNLT2, UBE2S, AGO3, ST3GAL2, RADX, OAS2, TPM2, ATP1B3, GJA4, NPRL2, ACSS2, PRR12, OTUD3, PLCG2, SETD2, KMO, ANKMY1, TGM2, EXD3, TRIP12, ZNF14, USP24, AOPEP, CENATAC

Column: pcbi.1010761.s009.xlsx-Epi_GEMs-V3112
Genes (44): DDHD2, SRF, ZMYND11, DDX39B, INKA2, MORC3, GABARAPL1, TMEM88, GNAQ, NUAK1, THAP12, CHIC1, KRABD2, EPHA2, ERAP1, AOPEP, CREBBP, PCLAF, TOGARAM1, LY96, METTL8, SPATA13, PER1, TENT4B, ZNF875, PPOX, UQCC5, SZT2, MMP10, PI16, MAML1, CWF19L1, TUBGCP4, SMAD3, PTPRN2, TARS3, PSEN1, PTMA, GZMA, REM2, RASA2, ARID1B, GPR68, ABTB3

Column: pcbi.1010761.s009.xlsx-Epi_GEMs-V3113
Genes (46): TTC21A, SLC6A16, H4C8, LRRC69, ASCC3, ESAM, LRCH3, ZNF212, MTMR10, SYTL3, MTHFR, UBR1, PAQR3, PDE4A, POFUT4, NFIB, MCOLN1, NKRF, FOXO4, H3C10, IL12RB1, RNF168, KLHL8, MICAL2, MSC, G2E3, SYNE1, MACC1, MMP11, ZNF785, RASSF6, RCOR1, CGRRF1, IRS2, KRT19, ASTE1, ULK4, S100PBP, SLC25A53, ULK2, GJB6, HUWE1, S100A4, NCF4, POU2F2, SAMTOR

Column: pcbi.1010761.s009.xlsx-Epi_GEMs-V3114
Genes (46): HIPK2, SEL1L, DSP, NPAT, FAM13A, ARL8B, FBXO44, NDOR1, BGN, PIAS3, DUSP6, ABI3, ZMIZ1, ZNF101, OVOL1, SLC2A11, FAM174B, RAD54L2, KIF5C, SEC24B, GTF2IRD2B, KCTD21, MGA, R3HCC1L, IGFLR1, ABCA7, DDIT3, CCAR2, PTP4A3, KIAA0040, TCAP, INTS4, MTREX, EIF5A2, OCEL1, ZSCAN16, ZNF302, JCHAIN, BEX5, TAPBPL, SLC25A24, CD70, IL24, SLC16A3, LIMS2, DEFB4A

Column: pcbi.1010761.s009.xlsx-Epi_GEMs-V3115
Genes (44): BAG5, GRAMD4, AKAP11, TCEAL9, RNF14, TBC1D2B, KDM1B, IL1B, GTF2H2C, AFTPH, C5AR2, HECA, CCDC180, ENDOV, SNTB2, GMEB2, WDSUB1, PRSS22, MAP3K7CL, ZZEF1, ARL17B, STIM1, ZNF665, PPP3CB, ZNF586, JAG1, H2BC11, WWTR1, ATXN3, NBR1, ARHGEF26, TNFRSF11B, MZF1, GSTM3, GPX2, FCAR, GTF2IRD2, CFAP410, IGSF8, COQ7, JHY, PRELP, TDP1, BACH2

Column: pcbi.1010761.s009.xlsx-Epi_GEMs-V3116
Genes (45): SMG7, SNAP47, H6PD, RAB3GAP1, SAMSN1, SERPINB3, DDHD1, ZNF641, ZNF765, EMB, RGL4, FAM199X, CCL28, CAVIN2, PIK3CB, MCOLN1, NECTIN2, ZNF397, CTDSPL2, FAM53B, ZFP62, ZNF487, KCNQ1, MVB12B, CD4, GADD45A, SFT2D2, MAP3K12, NIN, ZNF787, APH1B, TMED5, THRA, UBLCP1, ZNF839, ZNF2, SLX1A, CCDC28A, ADGRE2, HAS2, RORA, PLOD2, BTG2, RAD9A, KMT2D

Column: pcbi.1010761.s009.xlsx-Epi_GEMs-V3117
Genes (44): SCAI, TTC39B, DNAJC10, CEP170, MAFB, RNF130, DDX19A, MZF1, SLC7A6OS, ZNF212, INTS6L, EMSY, MYH11, METTL22, PDLIM4, PDK1, ZNF784, BLOC1S3, LAMC2, SUCO, TCF20, NPHP3, DGCR6, ZNF335, TSPAN4, RAP2C, RNF38, TMCC3, POC1B, F8A3, CPEB2, SESN2, SBNO1, C2CD2L, RECQL, LTA, UBE4B, WDR26, KICS2, ING1, STK38, APOOL, ZNF813, SIT1

Column: pcbi.1010761.s009.xlsx-Epi_GEMs-V3118
Genes (46): SETD4, RBM22, PTPRE, MTM1, ADAP2, SKIC3, TRIB2, SKIC2, LMBRD2, LETM2, PHKA2, DPF2, SLC51A, ZNF7, UPP1, HNMT, CUL4B, STAM2, POLI, GAPDH, FGFR1, PPP1R14A, VWF, ZNF181, CDC20, FIZ1, HNRNPLL, TMTC2, ZG16B, PAPOLG, ID2, RAB31, DUSP18, ADCY4, IGFBP7, PHF2, NFATC2IP, SMIM43, GMIP, ELF4, SLC30A4, PTTG1, TMEM158, PACS1, RTKN2, SIDT2

Column: pcbi.1010761.s009.xlsx-Epi_GEMs-V3119
Genes (47): LMNA, TMEM62, SPIN4, DGKQ, SHLD1, ZNF792, SSBP2, STAT5A, FAM76B, TK2, XRRA1, AMN1, DKK3, ZNF14, SEC24D, SUN1, PCED1A, EML3, ELL2, TRUB1, ZMYND11, ZNF345, NUAK2, ELF3, CEP192, FOXO4, CD302, TCF7, HSPA1A, IGF2R, CENPB, BLTP3B, TXNDC16, USP7, PEX6, GPX3, SMPDL3A, LMCD1, SMIM22, CDADC1, TCAF2, SLC27A3, CABLES2, ATP2A3, CPPED1, ZDHHC1, WDR44

Column: pcbi.1010761.s009.xlsx-Epi_GEMs-V3120
Genes (47): GNG2, KAT6B, CRLF3, RYBP, NR1D2, PLPPR2, SLC7A5, DOP1A, MKLN1, N4BP1, ATAD2B, CD302, ALPK1, PCMTD2, GPD1L, ANKRD27, KLF4, PTGS2, TMEM167B, CLK4, SIRT1, ECM2, KBTBD8, SENP7, CTCF, ELMO2, GIMAP6, XPA, CNOT11, SGK1, SOCS1, SFRP2, ARAP3, CC2D1A, PARP8, NOTCH4, PGF, H2BC11, R3HCC1L, CD14, BLVRB, FMO4, SDC1, METTL8, TRMT10B, GABPA, TIGIT

Column: pcbi.1010761.s009.xlsx-Epi_GEMs-V3121
Genes (42): ZNF335, MX2, LPAR6, DUSP28, DYRK2, POLRMT, MEF2C, RAB27B, ARRDC3, EPS8, ST3GAL5, VPS11, SERINC2, FGFBP3, SACM1L, EIF2AK3, PSME4, RAB13, FAM24B, MED13, GMEB1, SLCO4A1, FYCO1, ZSCAN5A, ZNF333, DHRS3, GDAP2, DPF2, AP4B1, FGD4, SIT1, DAPP1, SYP, NEK5, DYNC1LI2, ORC2, CSTB, TMPRSS11D, ABCA2, TTLL4, SDCBP2, NBPF15

Column: pcbi.1010761.s009.xlsx-Epi_GEMs-V3122
Genes (45): EGR1, SMARCA2, GPATCH1, TAS2R4, PRPF39, CYP4V2, CXCL5, LTO1, TBC1D5, GJA1, ACTC1, SMAD3, ARHGEF37, ARHGEF9, IPO8, ID1, EDNRB, ANGPT2, MAGEH1, ZNF7, ATP5MGL, ASTE1, ZSWIM9, NIBAN2, ARHGAP26, MTMR10, KLHL36, WDFY2, PLEKHA2, FUT7, ADCK1, ARNT, HTT, CDA, DENND4A, SUPT6H, PTPRE, KDM2B, SNCG, PPP1R15B, NAPEPLD, PIK3CB, MYD88, PTPRJ, RAB13

Column: pcbi.1010761.s009.xlsx-Epi_GEMs-V3123
Genes (41): SLC2A13, MBD2, SENP1, TMEM267, DHRS3, PLXNA3, PRSS27, USP33, AUTS2, NSUN5, NUSAP1, FAM228B, AP4B1, MPPE1, ING5, MRPL38, TRAPPC9, SCLT1, UBE4A, PPP1R3D, RTKN2, RFFL, ZNF582, GZMB, MAP7D3, NOP9, CD7, EML2, FCGR2B, NVL, RPAP1, DGLUCY, NAAA, SLC36A1, ZNF669, SLC18B1, IKBKE, POFUT2, IKZF4, NREP, RECQL

Column: pcbi.1010761.s009.xlsx-Epi_GEMs-V3124
Genes (46): MAVS, ADAT2, RIGI, IRF9, ZSWIM1, N4BP3, AZI2, TRIM33, GRAP, ZNF577, GTF2IRD2B, ANO9, TCHP, POFUT4, FCGBP, RERE, USP53, PID1, CYGB, GPRC5A, EDNRB, KIF20B, OGT, USP28, MICAL3, CCNL2, HIPK3, CHFR, PLTP, RC3H2, GHRL, PDE12, ZNF738, SCAF4, ADHFE1, SLC35E1, POLL, DCTN4, HMG20A, ATXN3, MIS18BP1, NAPB, NCOA2, PLAC8, ZNF44, ZNF7

Column: pcbi.1010761.s009.xlsx-Epi_GEMs-V3125
Genes (44): TNFSF14, VPS13B, VCPIP1, ZNF136, ANKRD37, ZNF585A, KRT86, ZBTB10, KCTD18, NAA40, ZNF589, DUSP28, SNX20, ZCCHC10, DMAC2L, IDNK, HUS1B, CD93, SNAI1, NEK7, RAD1, XBP1, TFF3, BCAS3, ZNHIT6, ZNF75D, LGALS9B, IGFBP6, EED, PBX3, CEP57, RAB3GAP2, TMEM62, COX7A1, ICE2, PRSS23, ANGPT2, MYL9, CATSPERG, BICRAL, JHY, ARHGEF3, UBN2, ANGPTL4

Column: pcbi.1010761.s009.xlsx-Epi_GEMs-V3126
Genes (47): CDS2, NINL, MAPK14, PLK1, PSD4, ZC3H6, STEAP1, KDM5D, MTHFR, AKAP7, SLITRK4, FNDC1, INTS4, KIAA0586, ADAMTS4, RBM45, PRR5L, DNAH1, SORT1, TM4SF18, ANKRD13A, PRR7, RCBTB2, SLC7A11, TAF3, TCEANC2, NFIL3, MFSD11, KCTD12, FBXO11, SCAMP4, ELMOD3, ZNF91, CPEB4, DUSP4, ZNF879, EML3, GCLM, NUDCD3, POLR2J2, NMB, STC1, MAFB, NPRL3, LARP4B, GRHL1, SAA1

Column: pcbi.1010761.s009.xlsx-Epi_GEMs-V3127
Genes (45): ZNF687, CPNE7, ZNF829, HSPB8, RECQL, STEAP2, PLPP1, THAP5, NFX1, CYP2R1, RGS16, OLFML2B, CUL3, DPF2, EPM2AIP1, ZNF296, PTPRG, CLDN14, ZNF227, U2AF1, BBS2, SDR39U1, MDFIC, ARHGEF7, PTCH2, TRAPPC10, TRAF1, S100PBP, TRIM52, KDM4C, CLIC3, XCL1, PHF8, MSH3, TSLIG2, CAVIN1, TRRAP, PABPC1L, SESTD1, TBL1X, CRTC1, SERPINB3, CALCRL, NBPF14, TOP2B

Column: pcbi.1010761.s009.xlsx-Epi_GEMs-V3128
Genes (46): ING3, STRN, ADGRG1, NR2F2, RALGAPA1, REM2, GPANK1, PRKCH, DUSP6, BBS2, DIRAS3, PRKCQ, PLAU, SCRN2, RAD54L2, KPNA5, MX1, MORN3, STX12, CAMK2D, SF3B3, GADD45G, TNC, WHRN, GPRIN3, CENPL, FBLN1, EIF5A2, MALL, TAS2R4, SLC35E3, CYGB, ZFAT, ELK4, ADRB2, ZHX2, TLR5, TSLIG2, QRICH1, FCRL1, COL12A1, NUP98, CABIN1, CNBD2, UBXN2B, SLX1A

Column: pcbi.1010761.s009.xlsx-Epi_GEMs-V3129
Genes (40): MTHFR, ZNF587B, ZNF589, GGA3, CRLF3, INSR, ABCC1, DUSP28, CHRNB1, XPO1, PELI2, IKBKB, OTULINL, DIABLO, CCDC30, LAMC1, SIRPB1, SLC4A7, LTN1, C2CD2L, SGSH, PRPS1, XIAP, C9orf72, SBNO1, TBXAS1, GOLGA8A, ZNF419, XCL1, TADA2B, SLCO3A1, SPRR2E, XRN1, BCAS4, WDR48, GOLGB1, CD2, TRIB1, ANKRD22, ULK3

Column: pcbi.1010761.s009.xlsx-Epi_GEMs-V3130
Genes (45): COCH, GALNT10, BICRAL, ZNF585B, TMF1, SELL, AKAP7, STX17, MSI2, RGPD5, KIAA1143, SH3BGRL2, CEP295, TRAFD1, FAM221A, COG2, RPS6KC1, CBX4, ERCC6, ARHGAP18, LRRC8B, YTHDC2, LPL, NFE2, ZNF740, BTLA, CPM, CLOCK, F8, NLRC5, CNOT9, SPHK1, VPS13D, THUMPD1, HELZ, PDGFB, NRP2, COG5, TRIM4, MATN2, USP22, MAP2K7, RALGPS2, SERINC2, NBL1

Column: pcbi.1010761.s009.xlsx-Epi_GEMs-V3131
Genes (44): APOL1, INHBA, DERL3, VPS50, MGRN1, PAQR6, ZMYM3, NUFIP2, MAP3K1, RPS6KA3, SAMD8, ZC3H12A, RNF43, OPA1, PDP1, RTP4, FASTKD5, EXOG, SMAD7, MLLT10, FLT4, ATP10A, MAP3K11, MEOX1, NCBP3, ABHD5, CNTRL, UBR1, HTRA1, SFXN5, ANPEP, KIAA0825, WIPF3, NLRX1, ZBTB43, CHERP, JAM2, AP1AR, MYO6, CCNT1, SOBP, MLKL, SDC4, C5AR1

Column: pcbi.1010761.s009.xlsx-Epi_GEMs-V3132
Genes (42): IGIP, BASP1, ARRDC2, DDX60L, DENND1C, IREB2, CCDC174, URGCP, RBM14, ABHD15, APOM, ZRSR2, SAP30, SLCO4A1, DYRK1A, TNFAIP2, LGALS1, CENPL, FUCA1, DIPK2A, ZBTB21, ZNF516, TUBB, LGALS8, PTCH2, STAM, APOBEC3C, EBLN2, TUT7, EFR3A, MAPKAPK2, POFUT4, HTRA1, CLMB, GDPGP1, AARSD1, PHF6, NRDE2, ASB8, GPR82, SUSD1, PHTF1

Column: pcbi.1010761.s009.xlsx-Epi_GEMs-V3133
Genes (40): BRSK1, IGFBP3, SWT1, UHRF2, SHISA2, CMKLR1, EGLN3, EID3, PTAFR, HNRNPUL2, IL12RB2, HCAR3, ZNF282, TULP4, ARL17B, LCE3D, C2orf76, PCBP3, APC, CDC20, SLC25A24, ZNF570, CD69, LIMS2, ZNF814, LGALS2, KRT18, SCAF8, CLDN7, TMEM87B, CD300A, SLMAP, GOLGA7B, LIMK1, DYRK1B, PPP1R12C, LY96, RC3H1, CLMN, DTHD1

Column: pcbi.1010761.s009.xlsx-Epi_GEMs-V3134
Genes (48): ZNF589, IKZF5, HAVCR2, TRIM13, PYROXD2, COP1, EPCIP, ARL17A, PRKACB, ZSCAN16, XPC, ICA1L, ITPRIP, LETMD1, CCR2, TNK2, FIZ1, ZNF92, TMEM170A, OGT, NRDE2, SLC8A1, AP1M1, VEZF1, FEM1C, PARP12, CBLL1, GZMB, RFX2, ZNF586, ZBTB43, PHC2, SKI, CHST15, HERC5, FBRS, MIB1, TLE1, CHST2, VCPKMT, DCAF5, TPCN1, PARP16, TTC33, ARHGAP27, GMCL1, HYCC1, NBN

Column: pcbi.1010761.s009.xlsx-Epi_GEMs-V3135
Genes (46): FOXN2, MAP3K8, SUCO, ERCC6, ELMOD3, MRPS31, CH25H, VPS39, RPAP2, NLK, RRM2, MPPE1, NCBP3, RENBP, TMEM161B, COA6, TRIM41, ACSF3, OLR1, MFAP2, AFTPH, ODAD3, ZNF775, TRMT2B, SESN2, GAS1, PTAR1, NUP153, PADI4, NPLOC4, OSTM1, THY1, PGBD2, UVRAG, ZNRF2, UBA7, ARHGEF3, RAB3GAP2, CYRIA, SLAMF7, PSD4, LIPE, STN1, ZNF687, HIRA, HASPIN

Column: pcbi.1010761.s009.xlsx-Epi_GEMs-V3136
Genes (45): TCP11L2, NIPBL, STRBP, ABAT, ZNF638, ZNF766, BEX4, CYBRD1, IKZF5, ESYT2, CSRP2, KANSL3, JUNB, RNF220, AMMECR1, SWAP70, ZNF839, MBD2, FUT4, ECM1, RCOR3, RGPD5, LMBR1L, THBD, POLM, CD79B, FBXO31, TLE4, ITGB4, ZFP62, ZNF605, DAPK2, CLN8, ATG16L2, POLR2A, C1S, CBX7, HIP1R, RDH5, FILIP1, IL32, TANGO6, PBXIP1, OSGEPL1, QSOX1

Column: pcbi.1010761.s009.xlsx-Epi_GEMs-V3137
Genes (46): TNFRSF12A, GRAP, ARMCX3, POGK, RUNX2, PSEN1, RABL2B, PRR14L, ZNF397, LIPT2, MYEF2, ANKRD13A, HAVCR2, TRIM8, IFI6, EXOC4, FN1, KIAA0319L, QTMAN, MTA2, LOXL1, KDM2A, CUL3, ZNF101, SMIM8, KLHL6, S1PR2, ANGPTL4, ZFP14, PHAF1, INPP4A, ZNF227, HEATR5B, PKN2, ZCCHC8, C3orf38, SLC22A15, ATP1B3, ARSG, PIF1, PPOX, KLF2, AEBP2, RASGEF1B, MSL2, MTHFR

Column: pcbi.1010761.s009.xlsx-Epi_GEMs-V3138
Genes (44): CEP295, GK, ZNF263, TBC1D24, MAP3K11, PLEKHF2, PNPLA2, USP10, ARID3A, TSGA10, CPSF7, METTL8, PTGS1, CCR10, USP47, GRAMD4, ZNF641, PPP1R12B, THADA, KPNA6, MTHFSD, DTHD1, PTTG1, TSC2, BAZ2B, CEP57, KCNQ1, PLAUR, LAMB3, TRAPPC8, RABEP2, NUP58, TULP4, PUM2, ASAH1, DYSF, EXOC3, MED16, RAB1B, GSDMB, USP24, TUBB, RNASE6, PPP1R12C

Column: pcbi.1010761.s009.xlsx-Epi_GEMs-V3139
Genes (41): AGK, STEAP1, CCDC88A, MDFIC, TAF1A, FGD4, ZNF544, MYLK, ZKSCAN1, RNF38, SFSWAP, TPCN2, HMBOX1, XRCC4, MXRA5, LGALS3BP, ULK3, PHKA2, KRT19, HACE1, ACTA2, USP12, SELP, LRRC8D, PLEKHF2, LSR, EIF3C, TMEM204, AREG, PDE2A, TCTA, TNPO3, ZNF224, MED1, SLC60A2, CCDC18, N4BP3, TBXAS1, SNX22, CCDC82, GPR15LG

Column: pcbi.1010761.s009.xlsx-Epi_GEMs-V3140
Genes (46): TBC1D15, MTO1, IFRD1, ANXA1, SLC7A6, NABP1, CCDC184, SNAI3, PLB1, DGKD, CNOT8, DLG1, ITPRID2, DNAJC27, HIPK3, DRAM1, CLCN5, ZFP91, LGALS7, ZNF304, THBD, WDR6, TRAPPC14, SLAMF9, RHOB, DIABLO, EPC2, MAU2, RNF146, PLA2G6, IL17RB, NAGA, TRIM33, RBSN, NRDE2, DDHD2, HELQ, SFSWAP, TNRC6C, DUSP6, PPM1F, TRPM7, IL1RAP, FBXO21, ASCC3, CLEC4A

Column: pcbi.1010761.s009.xlsx-Epi_GEMs-V3141
Genes (46): IGF2, TSHZ1, PRPF18, MYL9, DTNBP1, NQO1, RBM45, ING5, GNAQ, PLB1, CCNYL1, PLPP1, CD79A, APP, GIMAP8, NCOA7, RAB2B, TOP3A, NPIPB5, RGCC, LENG8, VNN1, NINL, ATG16L1, LYPLAL1, EPM2AIP1, LRIG2, MCOLN2, ZNF212, MTMR3, VPREB3, AURKB, PGGT1B, CTSK, MAD2L1, CPVL, PPP6R2, IDE, FOXO1, CARD11, PRSS8, CSF3, AP1S3, GARRE1, ANKRD36C, DHX57

Column: pcbi.1010761.s009.xlsx-Epi_GEMs-V3142
Genes (44): RAF1, WDR76, SELL, SLC4A7, RNF43, LGALS3BP, DCAKD, HERC1, LUM, CLEC16A, NIPAL3, ZNF84, SAMTOR, CKLF, MVB12B, ADAMTS4, ZNF282, DENND6B, ZNF18, DEPDC5, PER1, RAP1GDS1, CCDC136, ARFGEF1, FBXO48, ZNF224, CRCP, TTBK2, RASSF3, TRIM21, AGAP6, HCAR3, PLA2G6, CYB561D1, SUPT20H, U2AF1, LILRB3, TRIM41, FBXO44, CYB5D2, SERF1A, PANK3, CEBPD, RPS6KA3

Column: pcbi.1010761.s009.xlsx-Epi_GEMs-V3143
Genes (44): WDR5B, AP3S2, SLC60A2, CHML, UBAP1L, MDK, AGK, TSC22D2, MCTP2, GMEB2, EAF2, PIK3C2A, CPLX1, RABEP2, NACA2, HELZ2, UBR1, DAPP1, WDFY3, SSBP3, SERTAD3, PTHLH, DSG3, RPRD1A, IGSF8, ZNF800, SF3A2, ITPRID2, AKAP12, CFAP410, MAN2B2, ZFP82, SGK1, SAMTOR, ASAP1, AIF1, HECA, SECISBP2L, RPAP2, ABCB10, ZNF845, USP49, ZNF786, OGT

Column: pcbi.1010761.s009.xlsx-Epi_GEMs-V3144
Genes (48): ALG11, ZCCHC18, CITED2, WDR83, TANGO6, USP36, RPGR, KIF19, ZBED4, ZFHX3, ZNF814, COLEC12, FGFBP1, TUBA1C, BACH2, JUNB, WWP1, TMEM63A, PDE4DIP, FBXO33, RAD51B, RNF24, PSD4, ZNF440, UBE2Q1, CYTL1, ARID3A, SF3B3, PCIF1, GABARAP, NAALADL1, CSKMT, GTF3C1, KIAA0319L, MX1, TBC1D25, CYP27A1, PASK, PLAT, FHIP1B, PMP22, KAT2B, SEC24C, TRMT2B, TRAPPC9, MAP3K1, KIN, SLMAP

Column: pcbi.1010761.s009.xlsx-Epi_GEMs-V3145
Genes (45): TMEM41B, CD72, STK32C, EPS8, SETD1B, ZNF551, MDC1, PTPN12, USPL1, TNF, CHN1, RBM41, NGDN, PLPPR2, ADAM28, ARHGAP12, ZNF516, ITGA10, KLHL24, SFXN5, E2F3, GNLY, SCAPER, ADAMTS2, FKBP15, OTUD3, ESCO1, PM20D2, PAPPA, SPI1, PCDH9, IL36RN, GAS6, CXXC1, VPS13B, MVD, ZSWIM6, TRAPPC11, SPAST, H2AC25, NATD1, ZSCAN25, MED1, FEM1B, ITIH5

Column: pcbi.1010761.s009.xlsx-Epi_GEMs-V3146
Genes (42): NUP214, CDC42EP3, PRKACB, TMCC1, PPP1R3F, LRRC27, MILR1, CD68, SLC71A2, RPS6KA5, UNK, IL18R1, DTX3, TCF4, ZBTB41, ZNF677, NRL, ADAM19, SUPV3L1, N4BP3, NFKBID, CBLB, ASXL1, XPA, LMNA, RXRB, ZAP70, CNPPD1, HIVEP2, SLC2A3, NBEAL2, SLC38A9, NUDT19, ZFYVE27, ZZEF1, STRN4, ARL14EP, PRPF39, CYB5R1, PPP4R3B, IFITM10, RAB8B

Column: pcbi.1010761.s009.xlsx-Epi_GEMs-V3147
Genes (44): CNR2, SDCBP2, DPY19L3, ZBTB21, KPNA5, RANGRF, FAM117B, ZNF527, ACP6, ZNF707, KIAA1328, NUP214, PROSER1, DICER1, ZSCAN26, RNF214, TRIM23, ATP11B, TARBP1, SBNO2, KANK3, HPGDS, DTNBP1, YPEL1, RGPD5, S100A13, PLEKHA1, STRN4, LTN1, PLCG1, CYBRD1, ATG14, UVRAG, RNF103, ZNF18, SUGP2, TASOR, MYD88, ITGAM, USP10, GADD45A, CXCL13, DDHD1, JCHAIN

Column: pcbi.1010761.s009.xlsx-Epi_GEMs-V3148
Genes (45): DEGS2, ASB2, NBPF11, TAF1, XPO6, ZNF25, GAS6, CA5B, GCA, ANTXR2, HEATR1, RBBP5, MGLL, KMT2D, ZNF180, RIN2, ANKH, MT1H, CSAD, SLC23A2, KDM2B, S100A13, GPR146, MED15, ZNF646, MCAM, FKBP15, AQP3, DHX34, NAALADL1, ATE1, SMG7, KCNG1, ISG20, RIPOR2, FBRS, SEC24D, LRRC27, DENND1C, CDK17, PAK1, C1R, PDE9A, ZFP14, PLXDC1

Column: pcbi.1010761.s009.xlsx-Epi_GEMs-V3149
Genes (34): KANSL1, ACTG2, CHD7, IRF2BP2, XPO1, YBEY, CPEB3, NBPF14, DNAJC5, TRIOBP, POLH, DYRK1B, ZDHHC7, DHX37, BMF, SYNPO, DENND2D, ADNP, USP47, CEP350, SLC38A9, DCAF5, S1PR2, MAN1A1, RELCH, PROCA1, NACA2, MMD, CD70, GCLC, TMEM120B, ACSL6, GPATCH1, DDX3Y

Column: pcbi.1010761.s009.xlsx-Epi_GEMs-V3150
Genes (39): ALDH3B1, TMEM154, RFFL, DLEU7, HYPK, SERPINB3, TFEB, THAP12, TRIM52, TTC9, SBF1, RBM22, IFIT2, SLAIN1, SLAMF1, ZBTB22, PHC3, JAK2, TMC5, NCALD, EXOC8, LRP3, RRAS2, GALNT6, RP2, EDN1, ITFG1, CRKL, AGL, MRGPRF, SBF2, MED13, SLC35E1, MTSS1, SLC31A2, TTC38, SFI1, SAMD9L, PPP1R9B

Column: pcbi.1010761.s009.xlsx-Epi_GEMs-V3151
Genes (46): APMAP, NGDN, SESN1, MFSD8, MBD5, PLEKHA1, CCNY, UBXN7, UBLCP1, ULK3, CXXC1, SENP1, KLF10, CENPW, CWF19L1, CD14, SRGAP2C, ACKR4, BCAM, ATXN2L, PRKX, IGF2R, STAM, PLPP1, GMPR, METTL8, MYO7A, FBXO33, PREX1, EPS8L1, NID1, AGAP9, HOXB2, DHX58, ZSWIM4, R3HDM1, CCND2, DIRAS3, KAT6B, PRKCH, IL6ST, WWTR1, ZNF398, DSP, CHD7, ZNF217

Column: pcbi.1010761.s009.xlsx-Epi_GEMs-V3152
Genes (43): CD200, WFDC1, PLEKHF2, MYADM, NACC2, FBXW8, ARMH1, PCNX1, IRAK2, A2M, TSLIG2, KRT14, OXR1, LRRC2, FBLN5, TRIM8, ADA2, ELMO1, KBTBD8, PBXIP1, CLNK, NAA40, ZNF707, BLTP2, FBXO32, PSME4, LCORL, AP1S3, SMNDC1, SH3TC1, TNFRSF12A, NSUN3, TMED5, GOLGA8B, HAUS3, AGGF1, SPINK2, TPM2, DLG1, AGO1, MICA, PPP1R21, SLC6A6

Column: pcbi.1010761.s009.xlsx-Epi_GEMs-V3153
Genes (41): ADAMTS4, GPR35, ACSS2, PCED1B, TYW5, ZNF675, RBBP5, SCRN2, MAP3K5, ZC2HC1C, AGFG1, ZBTB38, CRYZL1, ATP1B3, SYNPO2, CD52, H4C5, RPRD1B, PELI1, AGAP6, APPL1, SLC10A7, GNAQ, MEX3C, IVNS1ABP, PRR5, CEBPA, NIBAN2, GPS2, GPCPD1, TMEM131, ID1, FOXJ3, JAG2, SERPINE1, TSC22D2, HEY1, RBM48, NCF2, LRRC27, TIGD7

Column: pcbi.1010761.s009.xlsx-Epi_GEMs-V3154
Genes (47): ZCCHC3, COL14A1, UVRAG, ALG13, MEFV, C12orf42, ZNF518A, ZNF783, ARL5B, CHFR, MAP4K4, USP10, TP53INP1, RGS16, WDR48, NCOA6, TCN2, ST3GAL2, MATN2, NSF, SPOP, REV3L, CRISPLD2, IQCB1, NRIP1, RHCG, MT1E, SIN3A, C21orf91, ZNF10, PLEKHN1, TENT5A, TMEM167B, MTUS1, CHN2, XRCC4, ZNF646, AASDH, WDR73, SHTN1, ZNF785, RNF146, RGS14, SCN3B, SPRR3, ARHGEF2, LYPD2

Column: pcbi.1010761.s009.xlsx-Epi_GEMs-V3155
Genes (45): SWSAP1, ZNF280C, SLCO4A1, UCN, PXYLP1, GOLGA4, VPS36, GTSF1, S100A2, ZNF526, SORL1, PHF2, PDGFRA, PARP8, STK32C, ZNF800, CNNM2, RAB39B, CTC1, UBE2G2, FHIP1B, NAA25, ENPEP, NIBAN2, RAB1B, TNFRSF10A, EIF4E3, MDM2, MRNIP, CDC20, SBK1, C6orf47, STK11, GLYR1, ACSS1, RGL4, CARD11, LRRC37B, BHLHE40, SYCE1L, STK26, SEC23IP, PPP1R12C, MKNK2, EMSY

Column: pcbi.1010761.s009.xlsx-Epi_GEMs-V3156
Genes (42): IDO1, FGFR1, MIDN, SNRNP48, KLRC2, EED, SARDH, CXCL13, ENHO, TGM1, DAPL1, CTSC, PYGO2, COG2, ETNK1, HGSNAT, HAUS2, CSF2RA, ARB2A, USP9Y, FBXL20, RRP12, GPAT4, ARHGAP29, LAMC2, CYP2R1, ZNF480, BCL6, CLASRP, RARA, ZCCHC24, SPRR2E, ATP8B2, ADPRM, TRERF1, PAPOLG, BHLHE40, SPATA13, CLN8, TRMO, HIRA, SYMPK

Column: pcbi.1010761.s009.xlsx-Epi_GEMs-V3157
Genes (45): ZNG1E, TSHZ1, SVIL, ETV3, THAP6, PRMT9, USP47, PIK3C3, PDK1, TAMALIN, ARID3B, SLC25A38, KLF2, STS, PUM1, PIGG, SLC35E2B, SMURF2, LETMD1, LIX1L, ZNF668, GATAD1, BIRC5, FTL, CD1E, PCYT1A, ZNF385A, ZBTB10, TSGA10, RPA4, GPX1, SELENOM, SYNGAP1, AMPD2, HMOX1, LIPT1, FOXK1, RSAD1, ZMAT3, ABI3, VIRMA, ESM1, CLSTN3, RUFY2, TECPR1

Column: pcbi.1010761.s009.xlsx-Epi_GEMs-V3158
Genes (45): SLK, PPP1R9B, TOP3B, CRIM1, INTS6L, TRIM11, GXYLT1, HBA1, SOWAHD, BST1, SYMPK, ETV3, PPP6R2, ATXN7L3B, MED15, GARIN2, HSD11B1, TOGARAM1, ZNF770, SERF1A, C5AR1, F8, KIAA0586, INPPL1, USP11, EBF1, SLC35E1, LAMC1, SPHK1, ANGPTL4, PTER, VWF, IGFBP4, RELL2, SOX4, CBX7, SGF29, ARRDC3, UNC13D, MICAL3, RDH13, SP140L, PDZK1IP1, RUNDC1, CD248
